Paper: PMC12791205
Source: Rummagene, which extracts columns of genes from supplementary tables. Genes are given as human symbols even where the study used another organism, and not in the table's order.

Column: mmc1.pdf-2-antibody_anti-_human
Genes (10): CD14, CD19, CD28, CD4, CD8A, FOXP3, IL10, IL7R, ITGAM, LAG3
